Paper: PMC12146245
Source: Rummagene, which extracts columns of genes from supplementary tables. Genes are given as human symbols even where the study used another organism, and not in the table's order.

Column: 12672_2025_Article_2794.nxml-Table_2-Symbol
Genes (18): CCL3, CCR3, CD2, CD27, CD3G, CD8B, CSF2, CXCR3, FAS, IL10, IL18R1, IL5, IL6, LAG3, MAP3K7, TLR1, TLR6, TNFSF14
